Paper: PMC5896230
Source: Rummagene, which extracts columns of genes from supplementary tables. Genes are given as human symbols even where the study used another organism, and not in the table's order.

Column: mmc2.xlsx-Table_S1-Unnamed_29
Caption: 1A. We identified 3,676 differentially expressed genes (DEGs) in PWS individuals compared with controls (**Table S1**)  Table S1. DEGs in PWS Patients versus Controls Displayed by Ensembl GeneID, Related to Figures 1 and 2Grey shading indicates genes located in the PWS region. Column “ncRNA” indicates gene names for Ensembl gene biotypes lincRNA, miRNA, processed transcript, TEC (‘to be experimentally confirmed’); or overlapping miRNAs. Also shown are overlaps with Falaleeva et al. (2015) and putative function of genes among co-expressed gene clusters overlapping with Henry et al. (2015) fasted versus fed in Agrp neurons
Genes (23): AGRP ANGPTL4 CDKN1A COL4A1 COL4A2 FAM107A FKBP5 FOSL1 FOSL2 GADD45A ITPKC KLF9 LYVE1 MAFF MIDN PYGL SOCS3 SOD2 SPHK1 SRPX2 STC2 TNFRSF12A ZBTB16

Column: mmc4.xlsx-Table_S3-Table_S3_List_of_potential_SNORD116_targets_generated_using_software_snoTarget_Bazeley_2008
Caption: 0.05, ∗∗p < 0.01, ∗∗∗p < 0.001; ns, non-significance. See also Figure S4 and **Tables S3**  Table S3. List of Potential SNORD116 Targets Generated Using Software snoTARGET (Bazeley et al., 2008), Related to Figure 4
Genes (549): AATF ABCC2 ACAT1 ACBD6 ACOT12 ACOXL ADAM9 ADAMTS6 ADAMTSL2 ADARB1 ADD2 ADGRB3 ADGRD2 ADGRL3 ADK ADRA1A AFAP1 AFDN AFP AGBL4 AIG1 AJAP1 AKAP13 AKAP9 AKT2 ALK AMPH ANK1 ANK2 ANKHD1 ANKRD11 ANKS1B ANO1 ANXA11 APBA1 APOOL ARAP2 ARHGAP20 ARHGAP35 ARHGAP42 ARHGEF11 ARSH ASAP1 ASB5 ATG7 ATP2B2 ATP9B ATXN7 B3GNT3 BACE1 BACE2 BAHCC1 BAP1 BAZ1A BCAP31 BCO1 BEST1 BID BLTP1 BMP8A BMS1 BPI BRF1 C12orf42 C1QTNF9 C1orf21 CACNA1D CACNA2D2 CACNA2D3 CACNB2 CADPS2 CAMK1D CAMKMT CAMTA1 CAPN11 CASP4 CAST CBLB CCBE1 CCDC148 CCDC88C CCDC90B CCNF CCSER1 CD300A CDC25A CDH18 CDH23 CDH4 CDK5RAP2 CEBPZ CELF4 CEP170 CEP72 CHRNA7 CHST9 CLN6 CLPB CLRN1 CLSTN2 CMC1 CNPY1 CNTN3 CNTNAP2 COG3 COL11A1 COL22A1 COL25A1 COLEC12 CORO7 CPNE2 CPNE8 CPSF3 CSMD1 CSNK1D CSNK2A2 CUX1 CYB5R3 CYB5R4 CYP26C1 DBNDD1 DDX25 DDX42 DENND1A DENND1B DENND2A DEPDC1B DHRS12 DIAPH1 DIDO1 DIXDC1 DMD DNAAF11 DNAH9 DNAJB6 DOCK1 DOCK8 DOT1L DPP10 DPYD DPYSL2 DPYSL3 DSCAM DSCAML1 DTNBP1 DUSP4 DYSF EBF1 EED EEPD1 EFS EGFLAM EIPR1 ELAVL2 ELMO1 EPC1 EPHB1 EPHB2 ETFB EVC EVL EXOC3 EYS FAAH2 FADS6 FAM170B FBLN1 FBN3 FBXO9 FBXW4 FCHSD2 FHAD1 FHIT FMN2 FOXN3 FSD1L FTSJ3 GABRA3 GABRG3 GALNT5 GAS2 GBX1 GFRA1 GHRHR GNAO1 GNL3 GNPTAB GOLM2 GOT1 GPC5 GPC6 GPM6A GPR137C GRHL3 GRIN2A GRK5 GRXCR1 GSR GTPBP3 GUCY1A2 H6PD HDC HECTD4 HEXA HIPK1 HIVEP3 HMCN1 HNMT HNRNPA1 HPGDS HPN HS3ST4 HS6ST1 HS6ST2 HSF1 HSF2BP HSPBP1 HTT HYDIN IFFO1 IKBIP IL1R2 IL36B ILKAP IMMP2L INCENP INO80 INPP4B INTS4 IPO11 ISY1 ITGA1 ITPK1 ITPRID1 JAKMIP1 JAKMIP2 JAKMIP3 KCNB2 KCNH2 KCNH5 KCNIP4 KCNJ6 KCNMA1 KCNQ2 KDM4A KDM5B KHDC4 KIAA0930 KIF5A KLRC3 KMT2C LAMP2 LARGE1 LCP2 LCT LEPR LGI3 LHFPL3 LHPP LIMCH1 LMNB2 LPGAT1 LRMDA LRP1 LRP8 LRRC1 LRRC8C LRTM1 LTN1 LY6K LYN MALRD1 MAMDC2 MAP2K5 MAP3K20 MAP3K6 MAP4 MAPT MARCKS MAST4 MATN3 MBOAT2 MDN1 ME1 ME3 MED14 MERTK METTL8 MFSD12 MFSD6 MGST3 MICAL2 MINK1 MPC1L MPO MSH2 MSRA MSRB3 MTM1 MTMR3 MTSS1 MYH14 MYO18A MYO1E MYO1H MYO7A MYOM2 MYT1L NANS NAV2 NCALD NCAM1 NCKAP1 NCKAP1L NCOR2 NDE1 NDFIP2 NDST3 NEDD4L NELL1 NELL2 NEURL1 NFASC NIBAN1 NID1 NIM1K NKAPD1 NPC1 NPIPB7 NPTN NRG3 NRXN1 NRXN3 NTRK2 NUBPL NUDT5 NUP214 NUTM2A NUTM2D OPCML OR2AK2 ORC1 OSBPL3 OSCP1 OSGIN1 OTUD7B PADI1 PADI3 PAK3 PAK5 PARD3B PARP1 PAX3 PDE11A PDE4B PDE7B PEBP4 PES1 PFN2 PGM2 PGM5 PHEX PHF21B PIAS2 PKHD1 PKP1 PLA2G7 PLCB1 PLEKHG1 PLEKHO2 PLOD2 PLXNA4 POLN PPARGC1B PPFIA4 PPP1R12B PPP1R2B PPP1R3E PPP2R3C PPP2R5C PPP4R3A PRDM9 PRELID2 PREP PRKAG2 PRKCZ PRKDC PRR16 PSD3 PTGIR PTPN14 PTPN22 PTPRD PTPRE PTPRN2 PTPRT PTPRU RAB3GAP2 RAD23B RAD54L2 RALGAPA2 RARB RASSF1 RB1 RBFOX1 RBM26 RBM33 RCBTB1 RERE RET RFX1 RFX7 RGS6 RHOC RHOT1 RIMBP2 RIPK4 RNF38 RNPEP ROBO1 RP1L1 RPS6KA2 RRM2 RSRC1 RTF1 RUNX1 RYR2 S100A16 SACM1L SAFB2 SAMD5 SAMD8 SCAMP1 SCHIP1 SCN1B SCNN1B SCTR SCYL1 SEC23B SEC23IP SEC31A SEPTIN1 SEPTIN9 SETD3 SGCZ SH3GL3 SHC3 SLC12A5 SLC15A2 SLC16A7 SLC23A2 SLC24A2 SLC25A37 SLC25A44 SLC26A9 SLC2A13 SLC2A7 SLC35D4 SLC35F3 SLC45A3 SLC4A3 SLC7A9 SLC9B2 SLCO4A1 SLFN13 SNAP91 SNCA SNTB1 SNTG2 SNX33 SOX5 SOX6 SPOCK1 SPTA1 SRGAP2 ST14 ST3GAL3 STAT4 STK10 STPG2 SULT1E1 SULT4A1 SUMF1 SYCP1 SYN2 SYNE1 SYT2 TAF3 TAS1R2 TCF4 TCN2 TENM1 TEP1 TEX11 TEX14 TFCP2L1 TG TGFA THRB TINAG TJP2 TLN2 TMPRSS2 TMPRSS5 TNIP1 TNRC6A TOX2 TRHDE TRIM33 TSPAN9 TTC39C TUB TUBGCP3 UBA6 UBE2E2 UBR3 UGGT2 UNC13C UNC5D UNC93B1 UPF2 UROC1 USH1C USP48 UST UTS2 VAV2 VCPIP1 VIPR2 VPS26B VPS53 VWDE WARS2 WDR1 WDR11 WDR64 WDR7 WWOX XRRA1 XYLT1 ZBTB18 ZDHHC14 ZEB2 ZFHX3 ZFYVE26 ZFYVE28 ZMIZ1 ZNF317 ZNF385B

Column: mmc5.xlsx-Table_S4-Unnamed_18
Caption: (∗p < 0.05, ∗∗p < 0.01, ∗∗∗p < 0.001; ns, non-significance). See also Figure **S4**  Table S4. Differential Splicing in PWS versus Controls, Related to Figures 4 and S4List of differential splicing events displayed thresholded to FDR < 0.25
Genes (257): ABCA2 ABCC5 ACOT7 ADCY6 ADD1 ADSS2 AKAP10 ALKBH5 ANK2 AP2A1 ARF5 ARL16 ARL2 ARL2BP ARL6IP4 ATF7IP2 ATP2A2 AZIN2 B4GALNT4 B9D1 BBOF1 BBS4 BCKDK BLZF1 BNIP3 BORCS7 C9orf72 CACNB1 CADPS CADPS2 CARTPT CASP4 CAST CCDC148 CCT4 CEP170 CERS5 CFAP119 CFAP300 CHI3L1 CHST8 CLEC16A CLIP1 CNTN2 CNTRL COPS6 CSTF3 CSTPP1 CTSA CTU2 CYB5A DBN1 DBNL DCLK1 DCXR DDRGK1 DMKN DNAJC7 DOCK1 DOCK9 DPH1 DZANK1 DZIP1 EEF1D EIF1 EIF1B EIF3A EIF3B EML2 ERGIC1 FAM50A FBXO3 FBXO9 FHIT FIBP FLNB FUS GAD2 GALNT15 GANAB GAPDH GDPD5 GFUS GGA3 GLG1 GNG5 GPR137 GRAMD1A GRAMD2B GRINA GRIPAP1 GUK1 GYG1 HIGD1B HLA-B HSD17B1 HSPG2 IFT122 IGSF21 IL33R ILF2 INTS3 ISYNA1 KDM1A KIF3A KIF9 KMT2E KNSTRN L3MBTL2 LATS1 LRRC27 MAD2L2 MAEA MAGED4 MAGED4B MAN2C1 MAP2 MAP2K2 MAP7D2 MAX ME3 MKNK2 MPHOSPH8 MTMR1 MTPAP MYO5A NAA15 NBR1 NDOR1 NDUFA10 NFE2L1 NKAIN4 NOS3 NPRL2 NR2F2 NSFL1C NSUN2 NT5C3B ODF2L OS9 OTUB1 PAM PAPOLA PCNT PFKL PHF10 PHTF1 PI4KB PIGX PLPP5 PNCK PNISR POLR1C POLR2J2 PRKAR1A PRMT7 PRPF40B PRPSAP1 PSIP1 PSMC1 PSMC2 PSMC4 PSMC5 PSMD4 PTPN18 PYROXD1 QARS1 QKI R3HCC1 RANGRF RBBP6 RBM8A RCAN1 RECQL4 RGS10 RHBDL1 RHOT2 RND1 RND3 RNH1 RPL34 RPL41 RPS27L RPS6 RPS9 RRAGB SARS1 SAXO6 SBNO2 SDHC SF3A2 SGSH SHPK SIGMAR1 SLC11A1 SLC25A25 SLC25A3 SLC25A37 SLC2A6 SLC30A9 SLC35A2 SLC39A7 SLC9B2 SLCO1A2 SMARCA2 SMIM29 SNAP25 SNAP91 SNRNP25 SNRPN SNX21 SRA1 SRPRA STRIP2 STUB1 STX1B SULT4A1 SUPT7L SYNGR1 SYP TCEA2 TCF25 TECR TESK1 THAP4 TMEM109 TMEM59L TMEM8B TMTC2 TMTC4 TOMM20 TPI1 TRAPPC14 TRAPPC3 TRIM2 TRIM69 TRMU TSC22D3 TSC22D4 TUBA1C TUBA4A TUBB2A UBXN6 UTY WDR19 WDR54 WLS XAB2 XRCC3 YPEL4 ZC3H13 ZFAND2A ZFYVE19 ZMYM2 ZNF317 ZNF516 ZYX

Column: mmc5.xlsx-Table_S4-Unnamed_24; mmc5.xlsx-Table_S4-Unnamed_25; mmc5.xlsx-Table_S4-Unnamed_27
Genes (255): ABCA2 ABCC5 ACOT7 ADCY6 ADD1 ADSS2 AKAP10 ALKBH5 ANK2 AP2A1 ARF5 ARL16 ARL2 ARL2BP ARL6IP4 ATF7IP2 ATP2A2 AZIN2 B4GALNT4 B9D1 BBOF1 BBS4 BCKDK BLZF1 BNIP3 BORCS7 C9orf72 CACNB1 CADPS CADPS2 CARTPT CASP4 CAST CCDC148 CCT4 CEP170 CERS5 CFAP119 CFAP300 CHI3L1 CHST8 CLEC16A CLIP1 CNTN2 CNTRL COPS6 CSTF3 CSTPP1 CTSA CTU2 CYB5A DBN1 DBNL DCLK1 DCXR DDRGK1 DMKN DNAJC7 DOCK1 DOCK9 DPH1 DZANK1 DZIP1 EEF1D EIF1 EIF1B EIF3A EIF3B EML2 ERGIC1 FAM50A FBXO3 FBXO9 FHIT FIBP FLNB FUS GAD2 GALNT15 GANAB GAPDH GDPD5 GFUS GGA3 GLG1 GNG5 GPR137 GRAMD1A GRAMD2B GRINA GRIPAP1 GUK1 GYG1 HIGD1B HLA-B HSD17B1 HSPG2 IFT122 IGSF21 IL33R ILF2 INTS3 ISYNA1 KDM1A KIF3A KIF9 KMT2E KNSTRN L3MBTL2 LATS1 LRRC27 MAD2L2 MAEA MAGED4 MAGED4B MAN2C1 MAP2 MAP2K2 MAP7D2 MAX ME3 MKNK2 MPHOSPH8 MTMR1 MTPAP MYO5A NAA15 NBR1 NDOR1 NDUFA10 NFE2L1 NKAIN4 NOS3 NPRL2 NR2F2 NSFL1C NSUN2 NT5C3B ODF2L OS9 OTUB1 PAM PAPOLA PCNT PFKL PHF10 PHTF1 PI4KB PIGX PLPP5 PNCK PNISR POLR1C POLR2J2 PRKAR1A PRMT7 PRPF40B PRPSAP1 PSIP1 PSMC1 PSMC2 PSMC4 PSMC5 PSMD4 PTPN18 PYROXD1 QKI R3HCC1 RANGRF RBBP6 RBM8A RCAN1 RECQL4 RGS10 RHBDL1 RHOT2 RND1 RND3 RNH1 RPL34 RPL41 RPS27L RPS6 RPS9 RRAGB SAXO6 SBNO2 SDHC SF3A2 SGSH SHPK SIGMAR1 SLC11A1 SLC25A25 SLC25A3 SLC25A37 SLC2A6 SLC30A9 SLC35A2 SLC39A7 SLC9B2 SLCO1A2 SMARCA2 SMIM29 SNAP25 SNAP91 SNRNP25 SNRPN SNX21 SRA1 SRPRA STRIP2 STUB1 STX1B SULT4A1 SUPT7L SYNGR1 SYP TCEA2 TCF25 TECR TESK1 THAP4 TMEM109 TMEM59L TMEM8B TMTC2 TMTC4 TOMM20 TPI1 TRAPPC14 TRAPPC3 TRIM2 TRIM69 TRMU TSC22D3 TSC22D4 TUBA1C TUBA4A TUBB2A UBXN6 UTY WDR19 WDR54 WLS XAB2 XRCC3 YPEL4 ZC3H13 ZFAND2A ZFYVE19 ZMYM2 ZNF317 ZNF516 ZYX

Column: mmc5.xlsx-Table_S4-Unnamed_26
Genes (258): ABCA2 ABCC5 ACOT7 ADCY6 ADD1 ADSS2 AKAP10 ALKBH5 ANK2 AP2A1 ARF5 ARL16 ARL2 ARL2BP ARL6IP4 ATF7IP2 ATP2A2 AZIN2 B4GALNT4 B9D1 BBOF1 BBS4 BCKDK BLZF1 BNIP3 BORCS7 C9orf72 CACNB1 CADPS CADPS2 CARTPT CASP4 CAST CCDC148 CCT4 CEP170 CERS5 CFAP119 CFAP300 CHI3L1 CHST8 CLEC16A CLIP1 CNTN2 CNTRL COPS6 CSTF3 CSTPP1 CTSA CTU2 CYB5A DBN1 DBNL DCLK1 DCXR DDRGK1 DMKN DNAJC7 DOCK1 DOCK9 DPH1 DZANK1 DZIP1 EEF1D EIF1 EIF1B EIF3A EIF3B EML2 ERGIC1 FAM50A FBXO3 FBXO9 FHIT FIBP FLNB FUS GAD2 GALNT15 GANAB GAPDH GDPD5 GFUS GGA3 GLG1 GNG5 GPR137 GRAMD1A GRAMD2B GRINA GRIPAP1 GUK1 GYG1 HIGD1B HLA-B HSD17B1 HSPG2 IFT122 IGSF21 IL33R ILF2 INTS3 ISYNA1 KDM1A KIF3A KIF9 KMT2E KNSTRN L3MBTL2 LATS1 LRRC27 MAD2L2 MAEA MAGED4 MAGED4B MAN2C1 MAP2 MAP2K2 MAP3K20 MAP7D2 MAX ME3 MKNK2 MPHOSPH8 MTMR1 MTPAP MYO5A NAA15 NBR1 NDOR1 NDUFA10 NFE2L1 NKAIN4 NOS3 NPRL2 NR2F2 NSFL1C NSUN2 NT5C3B ODF2L OS9 OTUB1 PAM PAPOLA PCNT PFKL PHF10 PHTF1 PI4KB PIGX PLPP5 PNCK PNISR POLR1C POLR2J2 PRKAR1A PRMT7 PRPF40B PRPSAP1 PSIP1 PSMC1 PSMC2 PSMC4 PSMC5 PSMD4 PTPN18 PYROXD1 QARS1 QKI R3HCC1 RANGRF RBBP6 RBM8A RCAN1 RECQL4 RGS10 RHBDL1 RHOT2 RND1 RND3 RNH1 RPL34 RPL41 RPS27L RPS6 RPS9 RRAGB SARS1 SAXO6 SBNO2 SDHC SF3A2 SGSH SHPK SIGMAR1 SLC11A1 SLC25A25 SLC25A3 SLC25A37 SLC2A6 SLC30A9 SLC35A2 SLC39A7 SLC9B2 SLCO1A2 SMARCA2 SMIM29 SNAP25 SNAP91 SNRNP25 SNRPN SNX21 SRA1 SRPRA STRIP2 STUB1 STX1B SULT4A1 SUPT7L SYNGR1 SYP TCEA2 TCF25 TECR TESK1 THAP4 TMEM109 TMEM59L TMEM8B TMTC2 TMTC4 TOMM20 TPI1 TRAPPC14 TRAPPC3 TRIM2 TRIM69 TRMU TSC22D3 TSC22D4 TUBA1C TUBA4A TUBB2A UBXN6 UTY WDR19 WDR54 WLS XAB2 XRCC3 YPEL4 ZC3H13 ZFAND2A ZFYVE19 ZMYM2 ZNF317 ZNF516 ZYX

Column: mmc3.xlsx-Table_S2-Unnamed_1
Caption: Using Ingenuity Pathway Analysis, we identified 11 potential regulators of clusters of downregulated DEGs (**Table S2**)  Table S2. IPA Upstream Regulator Analysis of Down, Up, or All DEGs, Related to Figure 3IPA Ingenuity Upstream Regulator Analysis reporting putative upstream regulators top-ranked by “Activation z-score,” and p values (Fisher’s Exact Test) for overlaps with putative target genes (see Supplemental Experimental Procedures)
Genes (513): ABCB4 ABCB6 ABL1 ACOX1 ADAM17 ADAMTS12 ADCYAP1 ADIPOQ ADM ADORA3 AGER AGPAT2 AGT AIMP1 AKT1 ANGPT2 ANLN ANXA2 APC APOE APP AR ARHGAP21 ARHGDIG ARNT ARNT2 ARRB2 ASXL1 ASXL2 ATF2 ATF4 ATG16L1 ATM AVP AZGP1 BCL10 BCL3 BDNF BMP2 BMP6 BMPR1B BMX BTC BTK BTNL2 C3 C5 C5AR1 CAMK4 CAMP CAPN3 CARM1 CAT CAV1 CBX5 CBX7 CCL11 CCL3 CCL5 CCN1 CCN2 CD14 CD24 CD28 CD38 CD40 CD40LG CD44 CD5 CDH11 CDK5R1 CDK9 CDKN1B CEBPA CEBPB CEBPD CHD4 CHUK CIP2A CITED2 CLEC7A COL18A1 CR1L CREB1 CREBBP CRP CRY1 CRY2 CSF1 CSF1R CSF2 CSF2RA CSF2RB CSF3 CTNNB1 CXCL12 CXCL8 CXCR4 CYBA CYBB CYP1A1 CYP1A2 CYP1B1 CYP2E1 DCAF1 DDIT3 DICER1 DKK1 DOCK8 DUSP1 E2F1 EBF1 EBI3 ECSIT EDN1 EDNRA EFNA1 EGF EGFR EGR1 EGR2 EHF EIF2AK2 EIF2AK3 EIF4E ELK1 EP300 EP400 EPAS1 EPHB6 EPO ERBB2 EREG ERG ERVW-1 ESR1 ETS1 ETS2 F2 F2R F2RL1 F3 F7 FAS FASLG FBN1 FGF10 FGF2 FGFR1 FGFR3 FMR1 FN1 FOS FOXA1 FOXL2 FOXM1 FOXO1 FOXO3 FOXO4 GATA2 GCG GDF2 GFI1 GFI1B GLI1 GLIS2 GNAI3 GPS2 GPX1 HDAC6 HGF HIF1A HIRA HLX HMGB1 HNF1A HNF4A HOXA5 HOXB13 HOXB4 HOXB7 HRAS HRG HSPD1 ICAM1 IFI16 IFNA2 IFNB1 IFNG IFNGR1 IFNL1 IGF1 IGF1R IGF2BP1 IKBKB IKBKG IL10 IL10RA IL10RB IL12B IL13 IL15 IL17A IL17C IL17F IL17RA IL18 IL1A IL1B IL1R1 IL1RAP IL1RN IL2 IL21 IL22 IL23A IL26 IL27 IL27RA IL3 IL31 IL32 IL33 IL36A IL36R IL4 IL4I1 IL5 IL6 IL6R IL6ST IL7 IL9 ILK INSIG1 INSR IPMK IRF1 IRF3 IRF5 IRF6 IRF7 IRF8 ISL1 ITGA2 ITGB2 ITGB3 JAG2 JAK1 JAK2 JUN JUNB JUND KDM1A KDM3A KITLG KLF2 KLF3 KLF4 KLK5 KMT2A KMT5B KNG1 KRT17 LCN2 LEP LGALS1 LIF LIPG LONP1 LRAT LTB4R LYN MAP2K1 MAP2K3 MAP2K4 MAP2K6 MAP3K1 MAP3K14 MAP3K3 MAP3K8 MAP4K4 MAPK13 MAPK14 MAPK3 MAPK8 MAPT MAX MBTD1 MDM4 MECP2 MEF2A MEOX2 MET MIF MITF MKNK1 MNT MTOR MTPN MUC1 MYB MYC MYCN MYD88 MYOD1 MYOG NAMPT NCF1 NEDD9 NEUROG1 NFATC1 NFATC2 NFE2L2 NFKB1 NFYA NGF NLRP12 NOD2 NPR1 NR0B2 NR1I3 NR3C1 NR3C2 NRG1 NTRK2 NUMB NUPR1 OGT OSCAR OSM OTX2 P2RY4 PADI2 PAF1 PCYT1A PDX1 PER1 PF4 PGF PGR PIAS4 PIK3R1 PIM1 PIN1 PLAG1 PLAGL1 PLAU PLCE1 PLCG2 PLG POMC POU2F2 POU4F1 PPP2R5C PPRC1 PRKAA2 PRKACA PRKCB PRKCD PRKCE PRKCQ PRKCZ PRL PTGS2 PTH PTHLH PTK2 PTPN1 PTPN11 PTPN6 PTPRJ RAC1 RAE1 RAF1 RBPJ RCAN1 REL RELA RELB REN REST RET RETN RETNLB RGS1 RHOA RICTOR RIGI RIPK1 RIPK2 RNASE1 RNASE2 RNF31 ROCK1 ROCK2 RUVBL1 S100A4 S100A8 S1PR2 SAFB SAMSN1 SASH1 SCARB1 SELP SELPLG SEMA7A SFN SFTPA1 SHH SIM1 SIN3A SMAD1 SMAD2 SMAD3 SMAD4 SMAD7 SMARCA2 SMARCA4 SMARCB1 SMARCD3 SMARCE1 SNCA SOAT1 SOCS1 SOCS3 SOD1 SP1 SPDEF SPP1 SRC SRF SSRP1 STAT1 STAT3 STAT4 STAT6 STING1 STK17A SYVN1 TBK1 TBXT TCF7L2 TEK TERF2IP TET2 TF TFAP2A TFRC TGFA TGFB1 TGFB2 TGFB3 TGFBR1 TGFBR2 TGIF1 TGM2 THPO TICAM1 TLR1 TLR2 TLR3 TLR4 TLR5 TLR7 TLR9 TLX1 TLX3 TNF TNFAIP2 TNFAIP3 TNFRSF12A TNFRSF1A TNFRSF1B TNFSF10 TNFSF11 TNFSF12 TNFSF13B TNFSF14 TNFSF15 TNK1 TOPBP1 TP53 TP63 TRADD TRAF3IP2 TRAF6 TREM1 TREM2 TRIB3 TRIM24 TRPV4 TSC2 TSC22D1 TWIST1 TYROBP UBE3A UCP1 UHRF2 USF1 USP18 VCAN VEGFA VGLL3 WNT1 WNT5A XBP1 YBX1 ZC3H12A ZC3H14 ZFP36 ZMPSTE24 ZNF217
